Paper: PMC13778446
Source: Rummagene, which extracts columns of genes from supplementary tables. Genes are given as human symbols even where the study used another organism, and not in the table's order.

Column: CBDD-108-e70436-s001.csv--common_C1vsC2; CBDD-108-e70436-s001.csv--Unnamed_7
Genes (18): ABCA13, ATP8B2, CD5, CEACAM6, CTSG, DEFA4, EEIG1, ELANE, FCGBP, FLT3LG, HPGD, KCNMA1, KRTAP19-6, MMP8, MS4A3, PVRIG, TCEA3, TRAF5
